Paper: PMC6520398 (part 2 of 3)
Gene lists read by software from the paper's tables and supplementary files (Rummagene). Names were converted to human gene symbols, whatever the organism studied; row order is not kept.

Column: 41467_2019_10148_MOESM11_ESM.xls-FigS1a-TP53
Caption: also available at SYNAPSE (https://www.synapse.org/) under accession number syn18403108. The source data underlying Fig. **2**  Source Data
Genes (1621): AAK1, ABCA3, ABCC3, ABCC4, ABI1, ABL1, ABL2, ACACA, ACACB, ACKR3, ACOXL, ACSL6, ACVR1, ACVR1B, ACVR1C, ACVR2A, ACVR2B, ACVRL1, ADAM10, ADAM12, ADAM17, ADAM18, ADAM22, ADAM28, ADAM29, ADAM32, ADAMTS18, ADAMTS19, ADAMTS2, ADAMTS20, ADAMTSL3, ADARB2, ADCK1, ADCK2, ADCK5, ADGRB1, ADGRB3, ADGRG4, ADHFE1, ADK, AFDN, AFF1, AFF3, AFF4, AGAP2, AIFM1, AIFM3, AKAP12, AKAP4, AKAP6, AKAP9, AKT1, AKT2, AKT3, ALDH7A1, ALK, ALPK1, ALPK2, ALPK3, ALS2, AMER1, AMHR2, AMZ2, ANAPC5, ANGPTL4, ANKK1, APAF1, APBB1IP, APC, AR, ARAF, ARFGEF1, ARHGAP26, ARHGAP29, ARHGDIB, ARHGEF10, ARHGEF12, ARHGEF7, ARID1A, ARNT, ASH2L, ASPH, ASPSCR1, ASTN1, ATF1, ATF2, ATIC, ATM, ATP10A, ATP11A, ATP13A5, ATP8B1, ATR, ATRX, AURKA, AURKB, AURKC, AXIN1, AXIN2, AXL, B3GALT6, BAD, BAG4, BAG6, BAK1, BAP1, BAX, BBC3, BCAR1, BCKDK, BCL10, BCL11A, BCL11B, BCL2, BCL2A1, BCL2L1, BCL2L11, BCL2L2, BCL3, BCL6, BCL7A, BCL9, BCR, BGLAP, BICRA, BID, BIK, BIRC2, BIRC3, BIRC5, BIRC6, BLK, BLM, BLNK, BMF, BMI1, BMP2K, BMP4, BMPR1A, BMPR1B, BMPR2, BMX, BNIP3, BOK, BRAF, BRCA1, BRCA2, BRCC3, BRD2, BRD3, BRD4, BRDT, BRF2, BRIP1, BRSK1, BRSK2, BTG1, BTK, BTRC, BUB1, BUB1B, C1QTNF12, CACNA1F, CACNB2, CAD, CAMK1, CAMK1D, CAMK1G, CAMK2A, CAMK2B, CAMK2D, CAMK2G, CAMK4, CAMKK1, CAMKK2, CAMKV, CARD10, CARD11, CARD14, CARD9, CARS1, CASK, CASP1, CASP10, CASP2, CASP3, CASP4, CASP6, CASP7, CASP8, CASP9, CATSPERB, CBFA2T3, CBFB, CBL, CCDC170, CCDC50, CCDC6, CCL3, CCL4, CCL5, CCNA1, CCNA2, CCNB1, CCNB1IP1, CCND1, CCND2, CCND3, CCNE1, CCNG1, CCNT1, CCR1, CCR4, CCR5, CD160, CD40, CD40LG, CD44, CD79A, CD79B, CDC25A, CDC25C, CDC34, CDC42, CDC42BPA, CDC42BPB, CDC42BPG, CDC5L, CDC7, CDC73, CDH1, CDH11, CDH2, CDH3, CDK1, CDK10, CDK11A, CDK11B, CDK12, CDK13, CDK14, CDK15, CDK16, CDK17, CDK18, CDK19, CDK2, CDK20, CDK3, CDK4, CDK5, CDK6, CDK7, CDK8, CDK9, CDKL1, CDKL2, CDKL3, CDKL4, CDKL5, CDKN1A, CDKN1B, CDKN2A, CDKN2B, CDKN2C, CDKN2D, CDX2, CEBPA, CEP43, CERT1, CFI, CHD1, CHD5, CHD8, CHD9, CHEK1, CHEK2, CHIC2, CHL1, CHN1, CHRNA3, CHRNA5, CHRNB4, CHUK, CIC, CIITA, CILK1, CIT, CLK1, CLK2, CLK3, CLK4, CLP1, CLPTM1, CLPTM1L, CLTC, CLTCL1, CNBP, CNTN1, CNTN5, CNTN6, CNTRL, COL14A1, COL18A1, COL1A1, COL3A1, COPS5, COQ8A, COQ8B, COX6C, CPAMD8, CPNE5, CREB1, CREB3L2, CREBBP, CRKL, CRP, CRTC1, CRYBG1, CSF1R, CSF2, CSF3, CSF3R, CSK, CSMD3, CSNK1A1, CSNK1A1L, CSNK1D, CSNK1E, CSNK1G1, CSNK1G2, CSNK1G3, CSNK2A1, CSNK2A2, CSPG4, CSPP1, CTBP1, CTBP2, CTDSPL, CTLA4, CTNNA2, CTNNB1, CTSL, CTSS, CTSV, CTTN, CUBN, CXCL10, CXCL12, CXCL9, CXCR1, CXCR2, CXCR4, CYB5R4, CYCS, CYFIP1, CYLD, CYP17A1, CYP19A1, CYP1A2, CYP1B1, CYP24A1, CYP27B1, CYP2B6, CYP3A4, CYSLTR2, DAB1, DACH1, DAPK1, DAPK2, DAPK3, DAXX, DBF4, DBN1, DCLK1, DCLK2, DCLK3, DDB2, DDIT3, DDR1, DDR2, DDX1, DDX10, DDX6, DEK, DFFA, DFFB, DGKB, DGKG, DHFR, DIABLO, DICER1, DIP2C, DKK1, DLC1, DLL1, DLL4, DMPK, DNAH8, DNMT1, DNMT3B, DOCK3, DPYD, DRD2, DST, DSTYK, DTX1, DUSP6, DVL1, DYRK1A, DYRK1B, DYRK2, DYRK3, DYRK4, E2F1, ECM1, EDN1, EDNRA, EDNRB, EEF1D, EEF2K, EGF, EGFR, EHBP1, EIF2AK1, EIF2AK2, EIF2AK3, EIF2AK4, EIF2B5, EIF2S1, EIF3A, EIF3H, EIF4A1, EIF4A2, EIF4B, EIF4E, EIF4EBP1, EIF4G1, EIF5A, EIF5A2, ELAVL1, ELF4, ELK1, ELL, ELN, EML4, ENHO, EP300, EPHA1, EPHA10, EPHA2, EPHA3, EPHA4, EPHA5, EPHA6, EPHA7, EPHA8, EPHB1, EPHB2, EPHB3, EPHB4, EPHB6, EPO, EPS15, ERBB2, ERBB3, ERBB4, ERC1, ERCC2, ERCC3, ERCC4, ERCC5, ERCC6, ERG, ERLIN2, ERN1, ERN2, ESR1, ESR2, ETV1, ETV4, ETV5, ETV6, EWSR1, EXT1, EXT2, F12, F8, FADD, FANCA, FANCB, FANCC, FANCD2, FANCE, FANCF, FANCG, FANCI, FANCL, FANCM, FAS, FASLG, FASN, FASTK, FBLN5, FBN1, FBN2, FBXO43, FBXW7, FCGR2B, FCRL4, FER, FES, FEV, FFAR2, FGF1, FGF19, FGF2, FGF20, FGF4, FGFR1, FGFR2, FGFR3, FGFR4, FGR, FH, FHIT, FIP1L1, FKBP1A, FLCN, FLI1, FLNA, FLNB, FLNC, FLT1, FLT3, FLT4, FMN2, FMO4, FN1, FNBP1, FNTA, FOS, FOXE1, FOXO1, FOXO3, FOXO4, FOXP1, FRAT1, FRK, FRS2, FSCB, FSTL3, FURIN, FUS, FYN, FZD1, GAB1, GADD45A, GAK, GAS7, GATA1, GATA2, GCK, GCNT2, GH1, GHR, GLG1, GLI1, GLI2, GLI3, GLYAT, GLYATL2, GMPS, GNAQ, GNAS, GNRH1, GOLGA5, GOLPH3, GOPC, GPC3, GPHN, GPR119, GPR141, GPR183, GPR87, GRAMD1B, GRB2, GRB7, GRIA3, GRIK1, GRIN2A, GRIN2B, GRK1, GRK2, GRK3, GRK4, GRK5, GRK6, GRK7, GSDME, GSK3A, GSK3B, GTSE1, GUCY1A2, GUCY2C, GUCY2D, GUCY2F, H4C9, HAPLN1, HASPIN, HBD, HCK, HDAC1, HDAC2, HDAC3, HDAC4, HDAC6, HDAC8, HDLBP, HECW1, HEPH, HERC2, HGF, HIF1A, HIP1, HIPK1, HIPK2, HIPK3, HIPK4, HLF, HMGA1, HMGA2, HMMR, HNF1A, HNF1B, HNRNPA2B1, HNRNPH1, HORMAD1, HOXA11, HOXA13, HOXA9, HOXC11, HOXC13, HOXD10, HOXD11, HOXD13, HRAS, HRK, HSF1, HSP90AA1, HSP90AB1, HSP90B1, HSPA1A, HSPA1B, HSPA4, HSPB1, HSPB8, HUNK, ICAM1, ID1, IDH1, IDH2, IFNA2, IFNB1, IFNG, IGF1R, IGFBP5, IKBKB, IKBKE, IKBKG, IKZF1, IKZF3, IL17RD, IL1A, IL1B, IL1R1, IL1R2, IL1RAP, IL1RN, IL2, IL21R, IL2RA, IL3, IL6ST, ILK, ING1, INHBA, INPP4B, INPP5D, INSR, INSRR, IRAK1, IRAK2, IRAK3, IRAK4, IRF4, IRS1, IRS2, ISG15, ITGA10, ITGA5, ITGA7, ITGAV, ITGB1, ITGB4, ITGB6, ITGB8, ITIH6, ITK, ITPR1, ITPR2, JAG1, JAG2, JAK1, JAK2, JAK3, JARID2, JAZF1, JUN, JUNB, JUND, KALRN, KAT6A, KAT6B, KAT7, KCNH2, KCTD14, KDM5A, KDM6A, KDR, KDSR, KIAA1549, KIT, KLF6, KLK3, KLK7, KMT2A, KMT2C, KNL1, KPNA5, KRAS, KSR1, KSR2, KTN1, LAMA1, LAMP1, LASP1, LATS1, LATS2, LCK, LCP1, LDHA, LDLR, LEMD1, LETM2, LGR5, LHFPL6, LIF, LIFR, LIMK1, LIMK2, LMNA, LMNB1, LMNB2, LMO1, LMO2, LMTK1, LMTK2, LMTK3, LNX2, LPP, LRGUK, LRP1, LRP1B, LRP2, LRP6, LRRC2, LRRC7, LRRK1, LRRK2, LSP1, LTBR, LTK, LTO1, LYL1, LYN, LZTR1, MAF, MAFB, MAGEB16, MAK, MALT1, MAMDC4, MAML1, MAML2, MAML3, MAP2K1, MAP2K2, MAP2K3, MAP2K4, MAP2K5, MAP2K6, MAP2K7, MAP3K1, MAP3K10, MAP3K11, MAP3K12, MAP3K13, MAP3K14, MAP3K19, MAP3K2, MAP3K3, MAP3K4, MAP3K5, MAP3K6, MAP3K7, MAP3K8, MAP3K9, MAP4K1, MAP4K2, MAP4K3, MAP4K4, MAP4K5, MAPK1, MAPK10, MAPK11, MAPK12, MAPK13, MAPK14, MAPK15, MAPK3, MAPK4, MAPK6, MAPK7, MAPK8, MAPK8IP2, MAPK9, MAPKAPK2, MAPKAPK3, MAPKAPK5, MAPKBP1, MARK1, MARK2, MARK3, MARK4, MAST1, MAST2, MAST3, MAST4, MASTL, MATK, MAX, MBIP, MCF2, MCL1, MCM3AP, MCM4, MDM2, MDM4, MECOM, MED13L, MEF2A, MELK, MEN1, MERTK, MET, MFSD2A, MGA, MIEN1, MIF, MINK1, MITF, MKNK1, MKNK2, MKRN3, MLF1, MLH1, MLKL, MLLT1, MLLT10, MLLT11, MLLT3, MLLT6, MMP1, MMP2, MMP20, MMP8, MMP9, MN1, MNX1, MOK, MOS, MPL, MPPED2, MRE11, MRTFA, MSH2, MSH3, MSH5, MSH6, MSI2, MSMB, MSN, MST1R, MTCL1, MTCP1, MTMR11, MTOR, MTUS2, MUC1, MUSK, MUTYH, MYB, MYBL2, MYC, MYCL, MYCN, MYD88, MYH1, MYH10, MYH11, MYH9, MYLK, MYLK2, MYLK3, MYLK4, MYO18B, MYO3A, MYO3B, MYT1, N4BP2, NACA, NAV3, NBN, NCAM1, NCAPD3, NCKIPSD, NCOA1, NCOA2, NCOA3, NCOA4, NEDD8, NEDD9, NEK1, NEK10, NEK11, NEK2, NEK3, NEK4, NEK5, NEK6, NEK7, NEK8, NEK9, NEXMIF, NF1, NF2, NFATC1, NFIA, NFKB1, NFKB2, NFKBIA, NGF, NGFR, NIN, NIPBL, NKD2, NKX2-1, NLK, NLRP1, NLRP10, NLRP3, NLRP6, NONO, NOS2, NOS3, NOTCH1, NOTCH2, NOTCH3, NOTCH4, NOVA1, NPAP1, NPAT, NPM1, NPR1, NPR2, NPRL2, NR1H2, NR1H3, NR2F1, NR3C1, NR4A3, NRAS, NRBP1, NRBP2, NRK, NSD1, NSD2, NSD3, NTRK1, NTRK2, NTRK3, NTSR1, NUAK1, NUAK2, NUDT10, NUDT11, NUMA1, NUP133, NUP153, NUP210, NUP214, NUP98, NUTM1, NYNRIN, OBSCN, OLFM4, OLIG2, OMD, OMG, OR2L13, ORMDL3, OSR1, OXSR1, P2RX7, P4HB, PAFAH1B2, PAK1, PAK2, PAK3, PAK4, PAK5, PAK6, PALB2, PAPPA, PARP1, PARP9, PASK, PATZ1, PAWR, PAX3, PAX5, PAX7, PAX8, PAXIP1, PBK, PBX1, PCDH15, PCM1, PCNA, PCP4L1, PCSK7, PDCD1, PDCD11, PDE4DIP, PDGFA, PDGFB, PDGFRA, PDGFRB, PDIK1L, PDK1, PDK2, PDK3, PDK4, PDPK1, PDZRN4, PER1, PEX5L, PGAP3, PGGT1B, PGR, PHF3, PHIP, PHKG1, PHKG2, PHOX2B, PI4K2A, PI4K2B, PI4KA, PI4KB, PICALM, PIGU, PIK3C2A, PIK3C2B, PIK3C2G, PIK3C3, PIK3CA, PIK3CB, PIK3CD, PIK3CG, PIK3R1, PIK3R2, PIK3R4, PIKFYVE, PIM1, PIM2, PIM3, PINK1, PIP4K2A, PIP4K2B, PIP4K2C, PIP5K1A, PIP5K1B, PIP5K1C, PIP5KL1, PKDCC, PKHD1, PKMYT1, PKN1, PKN2, PKN3, PLAG1, PLAT, PLCB2, PLCG1, PLCG2, PLD1, PLEKHA5, PLK1, PLK2, PLK3, PLK4, PLPP5, PMAIP1, PML, PMS1, PMS2, PNCK, PNMT, PORCN, POU2AF1, POU5F1, POU5F1B, PPARA, PPARD, PPARG, PPARGC1A, PPM1E, PPP1R3A, PPP2CA, PPP3CA, PPP3CB, PPP3CC, PPP3R1, PPP3R2, PRAME, PRCC, PRDM16, PREX2, PRKAA1, PRKAA2, PRKACA, PRKACB, PRKACG, PRKAR1A, PRKAR1B, PRKCA, PRKCB, PRKCD, PRKCE, PRKCG, PRKCH, PRKCI, PRKCQ, PRKCZ, PRKD1, PRKD2, PRKD3, PRKDC, PRKG1, PRKG2, PRKX, PRP4K, PRRX1, PSEN1, PSEN2, PSENEN, PSIP1, PSKH1, PSKH2, PSMA4, PTCH1, PTCH2, PTEN, PTGS2, PTK2, PTK2B, PTK6, PTK7, PTPN1, PTPN11, PTPN22, PTPRC, PTPRD, PTPRT, PTPRU, PTTG1, PXDN, PXK, PXN, RAB15, RABEP1, RAC1, RAD21, RAD50, RAD51, RAD51B, RAF1, RAG1, RALA, RALB, RALBP1, RALGDS, RANBP17, RANBP9, RAP1GDS1, RAPGEF2, RARA, RARB, RARG, RASA1, RASA3, RASGRF1, RASGRF2, RB1, RBBP8, RBL1, RBL2, RBM15, RBPJ, RCBTB2, RECQL4, REL, RELA, REM1, RET, RFC4, RGL1, RGL2, RGL3, RGL4, RGS22, RHEB, RHOA, RHOH, RHPN2, RICTOR, RIF1, RIMS2, RIOK1, RIOK2, RIOK3, RIPK1, RIPK2, RIPK3, RIPK4, RNASEL, RNF130, RNF213, ROBO1, ROBO2, ROCK1, ROCK2, ROR1, ROR2, ROS1, RPGRIP1, RPL22, RPN1, RPS6, RPS6KA1, RPS6KA2, RPS6KA3, RPS6KA4, RPS6KA5, RPS6KA6, RPS6KB1, RPS6KB2, RPS6KC1, RPS6KL1, RPTOR, RRM2, RUNX1, RUNX1T1, RUNX2, RXRA, RYK, SACS, SBDS, SBK1, SBK2, SCARA5, SCD, SCD5, SCRIB, SCYL1, SCYL2, SCYL3, SDHB, SDHC, SDHD, SEMA3B, SEMA5B, SERPINA12, SERPINB1, SERPINB4, SET, SETDB1, SFPQ, SGK1, SGK2, SGK3, SH3GL1, SHC1, SHH, SHISAL2A, SIK1, SIK2, SIK3, SIRAL2, SIRT1, SIX4, SKIL, SKP2, SLC14A1, SLC22A15, SLC22A3, SLC29A1, SLC45A3, SLC60A1, SLC6A8, SLCO4A1, SLK, SMAD2, SMAD3, SMAD4, SMAD7, SMARCA4, SMARCB1, SMC2, SMG1, SMO, SMURF1, SMURF2, SNRK, SNX19, SOCS1, SOCS3, SORL1, SOS1, SOST, SOX10, SOX11, SOX2, SP1, SP110, SP140, SPEG, SPEN, SPP1, SPRY2, SPTAN1, SRC, SRF, SRMS, SRPK1, SRPK2, SRPK3, SRSF3, SS18, SS18L1, SSU72, SSX1, SSX2, SSX4, STAC2, STAG3, STAR, STARD3, STAT1, STAT3, STAT5A, STAT5B, STAT6, STIL, STK10, STK11, STK16, STK17A, STK17B, STK24, STK25, STK3, STK31, STK32A, STK32B, STK32C, STK33, STK35, STK36, STK38, STK38L, STK39, STK4, STK40, STKLD1, STRADA, STRADB, STRN4, STYK1, SUFU, SULF1, SULF2, SUZ12, SYK, TAB1, TAB2, TACC3, TAF1, TAF15, TAF1L, TAL1, TAL2, TAOK1, TAOK2, TAOK3, TBK1, TBX18, TBX22, TCEA1, TCERG1L, TCF12, TCF21, TCF3, TCL1A, TEC, TEK, TENM1, TERT, TESK1, TESK2, TET1, TET2, TEX14, TFDP1, TFE3, TFEB, TFG, TFPT, TFR2, TFRC, TG, TGFB1, TGFB2, TGFB3, TGFBR1, TGFBR2, TGS1, THBS3, THRAP3, THRSP, TIAM1, TIE1, TIMP3, TLE1, TLK1, TLK2, TLN1, TLR3, TLR4, TLR7, TLR9, TLX1, TLX3, TMEM123, TMEM200A, TMEM74, TMPO, TMPRSS2, TNF, TNFAIP3, TNFRSF10B, TNFRSF11B, TNFRSF12A, TNFRSF13B, TNFRSF13C, TNFRSF17, TNFRSF18, TNFRSF1A, TNFRSF1B, TNFRSF4, TNFRSF8, TNFRSF9, TNFSF10, TNFSF11, TNIK, TNK1, TNK2, TNKS2, TNN, TNNI3K, TNRC6B, TOP1, TOP2A, TOP2B, TOPBP1, TOX, TOX3, TP53BP1, TP53RK, TP63, TP73, TPH1, TPM3, TPM4, TPO, TPPP, TPR, TRADD, TRAF2, TRAF6, TRIB1, TRIB2, TRIB3, TRIM24, TRIM28, TRIM33, TRIM36, TRIM37, TRIM42, TRIM67, TRIO, TRIP11, TRIP13, TRPM6, TRPM7, TRPM8, TRPS1, TRRAP, TSC1, TSC2, TSHR, TSSK1B, TSSK2, TSSK3, TSSK4, TSSK6, TTBK1, TTBK2, TTK, TTL, TTN, TUFT1, TUSC2, TWF1, TWF2, TXK, TYK2, TYRO3, UBE2O, UBE3B, UBR5, UHMK1, ULK1, ULK2, ULK3, ULK4, UNC13C, UNC79, URB2, USP6, VAV1, VCPIP1, VDAC1, VDR, VEGFA, VEGFC, VEGFD, VHL, VPS13B, VRK1, VRK2, VRK3, WAS, WBP4, WDHD1, WEE1, WEE2, WHR1, WIF1, WLS, WNK1, WNK2, WNK3, WNK4, WNT1, WRN, WT1, XIAP, XPA, XPC, XPO4, XPO5, YAP1, YES1, YWHAH, YWHAQ, ZAP70, ZBTB16, ZFP69B, ZFYVE9, ZMYM2, ZMYND10, ZNF217, ZNF331, ZNF384, ZNF423, ZNF497, ZNF521, ZNF608, ZNF668

Column: 41467_2019_10148_MOESM11_ESM.xls-FigS1b-Unnamed_0; 41467_2019_10148_MOESM11_ESM.xls-FigS11c-Unnamed_0
Caption: also available at SYNAPSE (https://www.synapse.org/) under accession number syn18403108. The source data underlying Fig. **2**  Source Data
Genes (1612): AAK1, ABCA3, ABCC3, ABCC4, ABI1, ABL1, ABL2, ACACA, ACACB, ACKR3, ACOXL, ACSL6, ACVR1, ACVR1B, ACVR1C, ACVR2A, ACVR2B, ACVRL1, ADAM10, ADAM12, ADAM17, ADAM18, ADAM22, ADAM28, ADAM29, ADAM32, ADAMTS18, ADAMTS19, ADAMTS2, ADAMTS20, ADAMTSL3, ADARB2, ADCK1, ADCK2, ADCK5, ADGRB1, ADGRB3, ADGRG4, ADHFE1, ADK, AFDN, AFF1, AFF3, AFF4, AGAP2, AIFM1, AIFM3, AKAP12, AKAP4, AKAP6, AKAP9, AKT1, AKT2, AKT3, ALDH7A1, ALK, ALPK1, ALPK2, ALPK3, ALS2, AMER1, AMHR2, AMZ2, ANAPC5, ANGPTL4, ANKK1, APAF1, APBB1IP, APC, AR, ARAF, ARFGEF1, ARHGAP26, ARHGAP29, ARHGDIB, ARHGEF10, ARHGEF12, ARHGEF7, ARID1A, ARNT, ASH2L, ASPH, ASPSCR1, ASTN1, ATF1, ATF2, ATIC, ATM, ATP10A, ATP11A, ATP13A5, ATP8B1, ATR, ATRX, AURKA, AURKB, AURKC, AXIN1, AXIN2, AXL, B3GALT6, BAD, BAG4, BAG6, BAK1, BAP1, BAX, BBC3, BCAR1, BCKDK, BCL10, BCL11A, BCL11B, BCL2, BCL2A1, BCL2L1, BCL2L11, BCL2L2, BCL3, BCL6, BCL7A, BCL9, BCR, BGLAP, BICRA, BID, BIK, BIRC2, BIRC3, BIRC5, BIRC6, BLK, BLM, BLNK, BMF, BMI1, BMP2K, BMP4, BMPR1A, BMPR1B, BMPR2, BMX, BNIP3, BOK, BRAF, BRCA1, BRCA2, BRCC3, BRD2, BRD3, BRD4, BRDT, BRF2, BRIP1, BRSK1, BRSK2, BTG1, BTK, BTRC, BUB1, BUB1B, C1QTNF12, CACNA1F, CACNB2, CAD, CAMK1, CAMK1D, CAMK1G, CAMK2A, CAMK2B, CAMK2D, CAMK2G, CAMK4, CAMKK1, CAMKK2, CAMKV, CARD10, CARD11, CARD14, CARD9, CARS1, CASK, CASP1, CASP10, CASP2, CASP3, CASP4, CASP6, CASP7, CASP8, CASP9, CATSPERB, CBFA2T3, CBFB, CBL, CCDC170, CCDC50, CCDC6, CCL3, CCL4, CCL5, CCNA1, CCNA2, CCNB1, CCNB1IP1, CCND1, CCND2, CCND3, CCNE1, CCNG1, CCNT1, CCR1, CCR4, CCR5, CD160, CD40, CD40LG, CD44, CD79A, CD79B, CDC25A, CDC25C, CDC34, CDC42, CDC42BPA, CDC42BPB, CDC42BPG, CDC5L, CDC7, CDC73, CDH1, CDH11, CDH2, CDH3, CDK1, CDK10, CDK11A, CDK11B, CDK12, CDK13, CDK14, CDK15, CDK16, CDK17, CDK18, CDK19, CDK2, CDK20, CDK3, CDK4, CDK5, CDK6, CDK7, CDK8, CDK9, CDKL1, CDKL2, CDKL3, CDKL4, CDKL5, CDKN1A, CDKN1B, CDKN2A, CDKN2B, CDKN2C, CDKN2D, CDX2, CEBPA, CEP43, CERT1, CFI, CHD1, CHD5, CHD8, CHD9, CHEK1, CHEK2, CHIC2, CHL1, CHN1, CHRNA3, CHRNA5, CHRNB4, CHUK, CIC, CIITA, CILK1, CIT, CLK1, CLK2, CLK3, CLK4, CLP1, CLPTM1, CLPTM1L, CLTC, CLTCL1, CNBP, CNTN1, CNTN5, CNTN6, CNTRL, COL14A1, COL18A1, COL1A1, COL3A1, COPS5, COQ8A, COQ8B, COX6C, CPAMD8, CPNE5, CREB1, CREB3L2, CREBBP, CRKL, CRP, CRTC1, CRYBG1, CSF1R, CSF2, CSF3, CSF3R, CSK, CSMD3, CSNK1A1, CSNK1A1L, CSNK1D, CSNK1E, CSNK1G1, CSNK1G2, CSNK1G3, CSNK2A1, CSNK2A2, CSPG4, CSPP1, CTBP1, CTBP2, CTDSPL, CTLA4, CTNNA2, CTNNB1, CTSL, CTSS, CTSV, CTTN, CUBN, CXCL10, CXCL12, CXCL9, CXCR1, CXCR2, CXCR4, CYB5R4, CYCS, CYFIP1, CYLD, CYP17A1, CYP19A1, CYP1A2, CYP1B1, CYP24A1, CYP27B1, CYP2B6, CYP3A4, CYSLTR2, DAB1, DACH1, DAPK1, DAPK2, DAPK3, DAXX, DBF4, DBN1, DCLK1, DCLK2, DCLK3, DDB2, DDIT3, DDR1, DDR2, DDX1, DDX10, DDX6, DEK, DFFA, DFFB, DGKB, DGKG, DHFR, DIABLO, DICER1, DIP2C, DKK1, DLC1, DLL1, DLL4, DMPK, DNAH8, DNMT1, DNMT3B, DOCK3, DPYD, DRD2, DST, DSTYK, DTX1, DUSP6, DVL1, DYRK1A, DYRK1B, DYRK2, DYRK3, DYRK4, E2F1, ECM1, EDN1, EDNRA, EDNRB, EEF1D, EEF2K, EGF, EGFR, EHBP1, EIF2AK1, EIF2AK2, EIF2AK3, EIF2AK4, EIF2B5, EIF2S1, EIF3A, EIF3H, EIF4A1, EIF4A2, EIF4B, EIF4E, EIF4EBP1, EIF4G1, EIF5A, EIF5A2, ELAVL1, ELF4, ELK1, ELL, ELN, EML4, ENHO, EP300, EPHA1, EPHA10, EPHA2, EPHA3, EPHA4, EPHA5, EPHA6, EPHA7, EPHA8, EPHB1, EPHB2, EPHB3, EPHB4, EPHB6, EPO, EPS15, ERBB2, ERBB3, ERBB4, ERC1, ERCC2, ERCC3, ERCC4, ERCC5, ERCC6, ERG, ERLIN2, ERN1, ERN2, ESR1, ESR2, ETV1, ETV4, ETV5, ETV6, EWSR1, EXT1, EXT2, F12, F8, FADD, FANCA, FANCB, FANCC, FANCD2, FANCE, FANCF, FANCG, FANCI, FANCL, FANCM, FAS, FASLG, FASN, FASTK, FBLN5, FBN1, FBN2, FBXO43, FBXW7, FCGR2B, FCRL4, FER, FES, FEV, FFAR2, FGF1, FGF19, FGF2, FGF20, FGF4, FGFR1, FGFR2, FGFR3, FGFR4, FGR, FH, FHIT, FIP1L1, FKBP1A, FLCN, FLI1, FLNA, FLNB, FLNC, FLT1, FLT3, FLT4, FMN2, FMO4, FN1, FNBP1, FNTA, FOS, FOXE1, FOXO1, FOXO3, FOXO4, FOXP1, FRAT1, FRK, FRS2, FSCB, FSTL3, FURIN, FUS, FYN, FZD1, GAB1, GADD45A, GAK, GAS7, GATA1, GATA2, GCK, GCNT2, GH1, GHR, GLG1, GLI1, GLI2, GLI3, GLYAT, GLYATL2, GMPS, GNAQ, GNAS, GNRH1, GOLGA5, GOLPH3, GOPC, GPC3, GPHN, GPR119, GPR141, GPR183, GPR87, GRAMD1B, GRB2, GRB7, GRIA3, GRIK1, GRIN2A, GRIN2B, GRK1, GRK2, GRK3, GRK4, GRK5, GRK6, GRK7, GSDME, GSK3A, GSK3B, GTSE1, GUCY1A2, GUCY2C, GUCY2D, GUCY2F, H4C9, HAPLN1, HASPIN, HBD, HCK, HDAC1, HDAC2, HDAC3, HDAC4, HDAC6, HDAC8, HDLBP, HECW1, HEPH, HERC2, HGF, HIF1A, HIP1, HIPK1, HIPK2, HIPK3, HIPK4, HLF, HMGA1, HMGA2, HMMR, HNF1A, HNF1B, HNRNPA2B1, HNRNPH1, HORMAD1, HOXA11, HOXA13, HOXA9, HOXC11, HOXC13, HOXD10, HOXD11, HOXD13, HRAS, HRK, HSF1, HSP90AA1, HSP90AB1, HSP90B1, HSPA1A, HSPA1B, HSPA4, HSPB1, HSPB8, HUNK, ICAM1, ID1, IDH1, IDH2, IFNA2, IFNB1, IFNG, IGF1R, IGFBP5, IKBKB, IKBKE, IKBKG, IKZF1, IKZF3, IL17RD, IL1A, IL1B, IL1R1, IL1R2, IL1RAP, IL1RN, IL2, IL21R, IL2RA, IL3, IL6ST, ILK, ING1, INHBA, INPP4B, INPP5D, INSR, INSRR, IRAK1, IRAK2, IRAK3, IRAK4, IRF4, IRS1, IRS2, ISG15, ITGA10, ITGA5, ITGA7, ITGAV, ITGB1, ITGB4, ITGB6, ITGB8, ITIH6, ITK, ITPR1, ITPR2, JAG1, JAG2, JAK1, JAK2, JAK3, JARID2, JAZF1, JUN, JUNB, JUND, KALRN, KAT6A, KAT6B, KAT7, KCNH2, KCTD14, KDM5A, KDM6A, KDR, KDSR, KIAA1549, KIT, KLF6, KLK3, KLK7, KMT2A, KMT2C, KNL1, KPNA5, KRAS, KSR1, KSR2, KTN1, LAMA1, LAMP1, LASP1, LATS1, LATS2, LCK, LCP1, LDHA, LDLR, LEMD1, LETM2, LGR5, LHFPL6, LIF, LIFR, LIMK1, LIMK2, LMNA, LMNB1, LMNB2, LMO1, LMO2, LMTK1, LMTK2, LMTK3, LNX2, LPP, LRGUK, LRP1, LRP1B, LRP2, LRP6, LRRC2, LRRC7, LRRK1, LRRK2, LSP1, LTBR, LTK, LTO1, LYL1, LYN, LZTR1, MAF, MAFB, MAGEB16, MAK, MALT1, MAMDC4, MAML1, MAML2, MAML3, MAP2K1, MAP2K2, MAP2K3, MAP2K4, MAP2K5, MAP2K6, MAP2K7, MAP3K1, MAP3K10, MAP3K11, MAP3K12, MAP3K13, MAP3K14, MAP3K19, MAP3K2, MAP3K3, MAP3K4, MAP3K5, MAP3K6, MAP3K7, MAP3K8, MAP3K9, MAP4K1, MAP4K2, MAP4K3, MAP4K4, MAP4K5, MAPK1, MAPK10, MAPK11, MAPK12, MAPK13, MAPK14, MAPK15, MAPK3, MAPK4, MAPK6, MAPK7, MAPK8, MAPK8IP2, MAPK9, MAPKAPK2, MAPKAPK3, MAPKAPK5, MAPKBP1, MARK1, MARK2, MARK3, MARK4, MAST1, MAST2, MAST3, MAST4, MASTL, MATK, MAX, MBIP, MCF2, MCL1, MCM3AP, MCM4, MDM2, MDM4, MECOM, MED13L, MEF2A, MELK, MEN1, MERTK, MET, MFSD2A, MGA, MIEN1, MIF, MINK1, MITF, MKNK1, MKNK2, MKRN3, MLF1, MLH1, MLKL, MLLT1, MLLT10, MLLT11, MLLT3, MLLT6, MMP1, MMP2, MMP20, MMP8, MMP9, MN1, MNX1, MOK, MOS, MPL, MPPED2, MRE11, MRTFA, MSH2, MSH3, MSH5, MSH6, MSI2, MSMB, MSN, MST1R, MTCL1, MTCP1, MTMR11, MTOR, MTUS2, MUC1, MUSK, MUTYH, MYB, MYBL2, MYC, MYCL, MYCN, MYD88, MYH1, MYH10, MYH11, MYH9, MYLK, MYLK2, MYLK3, MYLK4, MYO18B, MYO3A, MYO3B, MYT1, N4BP2, NACA, NAV3, NBN, NCAM1, NCAPD3, NCKIPSD, NCOA1, NCOA2, NCOA3, NCOA4, NEDD8, NEDD9, NEK1, NEK10, NEK11, NEK2, NEK3, NEK4, NEK5, NEK6, NEK7, NEK8, NEK9, NEXMIF, NF1, NF2, NFATC1, NFIA, NFKB1, NFKB2, NFKBIA, NGF, NGFR, NIN, NIPBL, NKD2, NKX2-1, NLK, NLRP1, NLRP10, NLRP3, NLRP6, NONO, NOS2, NOS3, NOTCH1, NOTCH2, NOTCH3, NOTCH4, NOVA1, NPAP1, NPAT, NPM1, NPR1, NPR2, NPRL2, NR1H2, NR1H3, NR2F1, NR3C1, NR4A3, NRAS, NRBP1, NRBP2, NRK, NSD1, NSD2, NSD3, NTRK1, NTRK2, NTRK3, NTSR1, NUAK1, NUAK2, NUDT10, NUDT11, NUMA1, NUP133, NUP153, NUP210, NUP214, NUP98, NUTM1, NYNRIN, OBSCN, OLFM4, OLIG2, OMD, OMG, OR2L13, ORMDL3, OSR1, OXSR1, P2RX7, P4HB, PAFAH1B2, PAK1, PAK2, PAK3, PAK4, PAK5, PAK6, PALB2, PAPPA, PARP1, PARP9, PASK, PATZ1, PAWR, PAX3, PAX5, PAX7, PAX8, PAXIP1, PBK, PBX1, PCDH15, PCM1, PCNA, PCP4L1, PCSK7, PDCD1, PDCD11, PDE4DIP, PDGFA, PDGFB, PDGFRA, PDGFRB, PDIK1L, PDK1, PDK2, PDK3, PDK4, PDPK1, PDZRN4, PER1, PEX5L, PGAP3, PGGT1B, PGR, PHF3, PHIP, PHKG1, PHKG2, PHOX2B, PI4K2A, PI4K2B, PI4KA, PI4KB, PICALM, PIGU, PIK3C2A, PIK3C2B, PIK3C2G, PIK3C3, PIK3CA, PIK3CB, PIK3CD, PIK3CG, PIK3R1, PIK3R2, PIK3R4, PIKFYVE, PIM1, PIM2, PIM3, PINK1, PIP4K2A, PIP4K2B, PIP4K2C, PIP5K1A, PIP5K1B, PIP5K1C, PIP5KL1, PKDCC, PKHD1, PKMYT1, PKN1, PKN2, PKN3, PLAG1, PLAT, PLCB2, PLCG1, PLCG2, PLD1, PLEKHA5, PLK1, PLK2, PLK3, PLK4, PLPP5, PMAIP1, PML, PMS1, PMS2, PNCK, PNMT, PORCN, POU2AF1, POU5F1, POU5F1B, PPARA, PPARD, PPARG, PPARGC1A, PPM1E, PPP1R3A, PPP2CA, PPP3CA, PPP3CB, PPP3CC, PPP3R1, PPP3R2, PRAME, PRCC, PRDM16, PREX2, PRKAA1, PRKAA2, PRKACA, PRKACB, PRKACG, PRKAR1A, PRKAR1B, PRKCA, PRKCB, PRKCD, PRKCE, PRKCG, PRKCH, PRKCI, PRKCQ, PRKCZ, PRKD1, PRKD2, PRKD3, PRKDC, PRKG1, PRKG2, PRKX, PRP4K, PRRX1, PSEN1, PSEN2, PSENEN, PSIP1, PSKH1, PSKH2, PSMA4, PTCH1, PTCH2, PTEN, PTGS2, PTK2, PTK2B, PTK6, PTK7, PTPN1, PTPN11, PTPN22, PTPRC, PTPRD, PTPRT, PTPRU, PTTG1, PXDN, PXK, PXN, RAB15, RABEP1, RAC1, RAD21, RAD50, RAD51, RAD51B, RAF1, RAG1, RALA, RALB, RALBP1, RALGDS, RANBP17, RANBP9, RAP1GDS1, RAPGEF2, RARA, RARB, RARG, RASA1, RASA3, RASGRF1, RASGRF2, RB1, RBBP8, RBL1, RBL2, RBM15, RBPJ, RCBTB2, RECQL4, REL, RELA, REM1, RET, RFC4, RGL1, RGL2, RGL3, RGL4, RGS22, RHEB, RHOA, RHOH, RHPN2, RICTOR, RIF1, RIMS2, RIOK1, RIOK2, RIOK3, RIPK1, RIPK2, RIPK3, RIPK4, RNASEL, RNF130, RNF213, ROBO1, ROBO2, ROCK1, ROCK2, ROR1, ROR2, ROS1, RPGRIP1, RPL22, RPN1, RPS6, RPS6KA1, RPS6KA2, RPS6KA3, RPS6KA4, RPS6KA5, RPS6KA6, RPS6KB1, RPS6KB2, RPS6KC1, RPS6KL1, RPTOR, RRM2, RUNX1, RUNX1T1, RUNX2, RXRA, RYK, SACS, SBDS, SBK1, SBK2, SCARA5, SCD, SCD5, SCRIB, SCYL1, SCYL2, SCYL3, SDHB, SDHC, SDHD, SEMA3B, SEMA5B, SERPINA12, SERPINB1, SERPINB4, SET, SETDB1, SFPQ, SGK1, SGK2, SGK3, SH3GL1, SHC1, SHH, SHISAL2A, SIK1, SIK2, SIK3, SIRAL2, SIRT1, SIX4, SKIL, SKP2, SLC14A1, SLC22A15, SLC22A3, SLC29A1, SLC45A3, SLC60A1, SLC6A8, SLCO4A1, SLK, SMAD2, SMAD3, SMAD4, SMAD7, SMARCA4, SMARCB1, SMC2, SMG1, SMO, SMURF1, SMURF2, SNRK, SNX19, SOCS1, SOCS3, SORL1, SOS1, SOST, SOX10, SOX11, SOX2, SP1, SP110, SP140, SPEG, SPEN, SPP1, SPRY2, SPTAN1, SRC, SRF, SRMS, SRPK1, SRPK2, SRPK3, SRSF3, SS18, SS18L1, SSU72, SSX1, SSX2, SSX4, STAC2, STAG3, STAR, STARD3, STAT1, STAT3, STAT5A, STAT5B, STAT6, STIL, STK10, STK11, STK16, STK17A, STK17B, STK24, STK25, STK3, STK31, STK32A, STK32B, STK32C, STK33, STK35, STK36, STK38, STK38L, STK39, STK4, STK40, STKLD1, STRADA, STRADB, STRN4, STYK1, SUFU, SULF1, SULF2, SUZ12, SYK, TAB1, TAB2, TACC3, TAF1, TAF15, TAF1L, TAL1, TAL2, TAOK1, TAOK2, TAOK3, TBK1, TBX18, TBX22, TCEA1, TCERG1L, TCF12, TCF21, TCF3, TCL1A, TEC, TEK, TENM1, TERT, TESK1, TESK2, TET1, TET2, TEX14, TFDP1, TFE3, TFEB, TFG, TFPT, TFR2, TFRC, TG, TGFB1, TGFB2, TGFB3, TGFBR1, TGFBR2, TGS1, THBS3, THRAP3, THRSP, TIAM1, TIE1, TIMP3, TLE1, TLK1, TLK2, TLN1, TLR3, TLR4, TLR7, TLR9, TLX1, TLX3, TMEM123, TMEM200A, TMEM74, TMPO, TMPRSS2, TNF, TNFAIP3, TNFRSF10B, TNFRSF11B, TNFRSF12A, TNFRSF13B, TNFRSF13C, TNFRSF17, TNFRSF18, TNFRSF1A, TNFRSF1B, TNFRSF4, TNFRSF8, TNFRSF9, TNFSF10, TNFSF11, TNIK, TNK1, TNK2, TNKS2, TNN, TNNI3K, TNRC6B, TOP1, TOP2A, TOP2B, TOPBP1, TOX, TOX3, TP53, TP53BP1, TP53RK, TP63, TP73, TPH1, TPM3, TPM4, TPO, TPPP, TPR, TRADD, TRAF2, TRAF6, TRIB1, TRIB2, TRIB3, TRIM24, TRIM28, TRIM33, TRIM36, TRIM37, TRIM42, TRIM67, TRIO, TRIP11, TRIP13, TRPM6, TRPM7, TRPM8, TRPS1, TRRAP, TSC1, TSC2, TSHR, TSSK1B, TSSK2, TSSK3, TSSK4, TSSK6, TTBK1, TTBK2, TTK, TTL, TTN, TUFT1, TUSC2, TWF1, TWF2, TXK, TYK2, TYRO3, UBE2O, UBE3B, UBR5, UHMK1, ULK1, ULK2, ULK3, ULK4, UNC13C, UNC79, URB2, USP6, VAV1, VCPIP1, VDAC1, VDR, VEGFA, VEGFC, VEGFD, VHL, VPS13B, VRK1, VRK2, VRK3, WAS, WBP4, WDHD1, WEE1, WEE2, WHR1, WIF1, WLS, WNK1, WNK2, WNK3, WNK4, WNT1, WRN, WT1, XIAP, XPA, XPC, XPO4, XPO5, YAP1, YES1, YWHAH, YWHAQ, ZAP70, ZBTB16, ZFP69B, ZFYVE9

Column: 41467_2019_10148_MOESM11_ESM.xls-FigS1c-Unnamed_0
Caption: also available at SYNAPSE (https://www.synapse.org/) under accession number syn18403108. The source data underlying Fig. **2**  Source Data
Genes (25): AAK1, ADAM17, ADAM28, AKAP12, ALPK2, CEP43, CLTCL1, EPHA6, ETV1, FLI1, GRIA3, GUCY2C, ILK, ITPR2, KLK7, MAML3, MAP3K14, NCAM1, NPR1, NR1H2, PAX3, RECQL4, STK31, TMEM123, VEGFC
